Paper: PMC9917031
Gene lists read by software from the paper's tables and supplementary files (Rummagene). Names were converted to human gene symbols, whatever the organism studied; row order is not kept.

Column: ijms-24-02601.nxml--Entry_Name
Caption: Information Table S8. The first 100 proteins ranked by this scoring are presented in **Table A1**  List C: “Top100” list of surface proteins ranked by the criteria of the MS scoring strategyADGRL2GPC4EPHA7L1CAMNUP210PTGFRNNCAM1NECTIN1CADM2FGFR4EFNA5GAS1CXADRFLVCR1TTYH2SLC12A7QSOX2TMEM9SLC5A6FLRT2PLXNA2ITGB4ATP1A2MFSD5CADM4SLC29A1JAM3ATP1A3PSEN2SEMA6APCDH7TSPAN15M6PRGPM6BSLC29A2SLC39A14NRCAMMEGF10LMAN2LAQP1SLC16A1LMAN2ABCC10ATG9ATM9SF4NFASCELFN1SLC8A1RPN1ATP1A1ITGB1BSGATP1B3CLDN15TM9SF2ULBP1CNNM2TENM3SLC31A1ACP2CD58OPRD1GPC3PTK7SCARB2SLC1A5CD276LMBRD2IL17RDSORCS1NCSTNGPC6PLXNB2TM9SF1TSPAN9ATP1B1SLC2A1ERBB3MRC1ITGA6EPHA2SLC7A1EPHB3SLC44A2CNNM3SLC38A2SORT1TTYH3TM9SF3TMED7ATP6V0A2F11RELAPOR2CDH2TPBGGPC2ABCA3PGAP6ADAM10NPC1
Genes (100): GPC4, TSPAN15, TM9SF1, SLC39A14, SLC44A2, F11R, ELAPOR2, NCSTN, TTYH3, RPN1, GPM6B, ADGRL2, ITGA6, SLC31A1, SCARB2, CADM2, SLC8A1, CD58, MEGF10, NPC1, CLDN15, LMAN2L, ABCC10, PSEN2, SLC61A1, SLC12A7, TMED7, PLXNA2, OPRD1, SLC29A1, ADAM10, ATP6V0A2, SORT1, SLC38A2, SLC2A1, M6PR, GPC3, FLRT2, ITGB1, SLC1A5, QSOX2, TM9SF3, CADM4, NECTIN1, CD276, FGFR4, EPHB3, LMAN2, EPHA2, GAS1, NCAM1, PLXNB2, ATP1A3, BSG, ELFN1, JAM3, TPBG, SLC29A2, ITGB4, SLC7A1, TSPAN9, PGAP6, SLC16A1, L1CAM, TTYH2, CNNM2, EFNA5, ERBB3, IL17RD, AQP1, TENM3, ATP1A2, ATP1B1, TM9SF2, ABCA3, GPC2, TMEM9, PTGFRN, ATP1B3, FLVCR1, CDH2, PCDH7, ATP1A1, NFASC, NUP210, ACP2, TM9SF4, CNNM3, ULBP1, SORCS1, NRCAM, LMBRD2, CXADR, SLC5A6, EPHA7, MRC1, ATG9A, PTK7, GPC6, SEMA6A
